Paper: PMC4932371
Gene lists read by software from the paper's tables and supplementary files (Rummagene). Names were converted to human gene symbols, whatever the organism studied; row order is not kept.

Column: JCB_201601024.nxml--Nuclear_body_and_protein
Caption: nuclear foci marked by 32 Venus-tagged proteins appeared to be disrupted by RNase treatment (**Table 1**)  Nuclear body proteins identified by RNase sensitivity screeningParaspeckleCPSF7ELAVL1FUSHNRNPA1HNRNPUL1PSPC1RBFOX2RBM7RBM14TARDBPNuclear speckleFYTTD1LSM6RBM5SMNDC1SNRPESRSF1SRSF7YTHDC1ZC3H11ASNBCCAR2/DBC1KHDRBS1/Sam68HNRNPDSTRBPZMAT4ZNF346ZNF385BCajal bodyGTF2H1SNRPB2CentromereZNF549UnknownC1orf147PCBP4
Genes (28): ZNF346 STRBP SMNDC1 RBM5 CPSF7 SRSF1 ZNF385B HNRNPA1 RBM14 YTHDC1 HNRNPD SNRPE FYTTD1 FUS ZC3H11A ZNF549 SRSF7 LSM6 TARDBP GTF2H1 RBFOX2 RBM7 PCBP4 ELAVL1 ZMAT4 PSPC1 HNRNPUL1 SNRPB2
